Source: Rummagene, which extracts columns of genes from supplementary tables. Genes are given as human symbols even where the study used another organism, and not in the table's order.

Genes (23): DHX29, DDX23, DHX37, DDX18, DDX52, EIF4A3, DDX49, IFIH1, DDX31, DDX3X, DDX41, DHX35, EIF4A2, DDX24, EIF4A1, DHX9, RIGI, DDX55, DHX36, DHX40, DDX21, DDX5, DDX11
Column: 41598_2017_Article_15941.nxml--siRNAs
Caption: MYXV replication. This second round of screening was performed in 48 well plates using PANC-**1**  Effects of siRNA-mediated RNA helicase knock down on MYXV replication in different human cell linesPANC-1EIF4A1EIF4A2EIF4A3DDX3XDDX5DHX9DDX11DDX18DDX21DDX23DDX24DHX29DDX31DHX35DHX36DHX37DDX40DDX41DDX49DDX52DDX55DDX58MDA5RIG-IsiCon

Genes (54): IFIH1, DDX24, DHX8, DDX49, DDX59, DHX36, DDX28, EIF4A3, DHX9, DDX52, DHX37, DDX3Y, DHX32, DDX3X, DHX57, DDX27, DDX20, DDX31, DHX35, DHX38, DDX11, DDX4, DDX56, SKIC2, DDX5, DDX46, DDX50, EIF4A1, DHX34, DHX15, DHX33, DDX23, DDX17, DHX29, DDX18, DDX21, EIF4A2, DDX25, DDX6, DDX10, DDX19B, DDX55, DHX40, DDX53, DHX16, DDX47, DDX42, DDX43, DDX41, DHX30, DDX1, DDX51, DDX60, DDX54
Column: 41598_2017_15941_MOESM2_ESM.xlsx-Sheet1-Values_for_supplementary_table_1
Caption: Raw values from siRNA screen

Paper: PMC5691082
